Paper: PMC5997779
Source: Rummagene, which extracts columns of genes from supplementary tables. Genes are given as human symbols even where the study used another organism, and not in the table's order.

Column: fimmu-09-01272.nxml--Markers
Caption: The Tfh**1**  Divergent marker profile of Tfh1 cells versus Tfh0 cellsSurface markersCXCR5CXCR3PD-1ICOSCCR7CCR5α4β7Transcription factorsBCL-6T-betCytokinesIFN-γIL-21CD40L
Genes (8): ICOS, BCL6, CXCR3, TBX21, CCR7, CXCR5, CD40LG, CCR5
